Paper: PMC12329039 (part 2 of 2)
Gene lists read by software from the paper's tables and supplementary files (Rummagene). Names were converted to human gene symbols, whatever the organism studied; row order is not kept.

Column: 41467_2025_62495_MOESM12_ESM.csv--Supplemental_data_8_Differential_gene_expression_between_of_bioinformatically_gated_basal_keratinocytes_in_BP_vs_healthy_control_skin
Genes (1829): LSM2, STOX1, EPHX1, COMMD3, PDE4D, NEO1, YLPM1, SPATA18, ZNF43, HSD3B7, HS3ST1, ARL2, ZNF460, IBA57, LIPG, PLCD3, KRT77, GPD2, SCARB1, S100A16, STXBP6, PPIB, STARD4, ADAMTS9, EBP, CHP2, CIZ1, EXOC3, CGNL1, PSMA7, TSPYL2, SYT9, VEGFA, CST3, GINS2, MAP3K21, MED7, SRPK3, LAMTOR2, ULBP2, CEBPA, TNS2, DTX3L, KAT6B, USP18, ACTR3C, TAFA3, RER1, SKA3, TWF1, WNT7B, CEP85L, PSMC6, THSD4, MSMO1, DYNC2H1, VDAC1, POMP, ALDH6A1, POLR2L, DNMT1, FANCI, FLAD1, COL4A6, NKPD1, SEC61G, GPRASP2, AADACL2, ZBTB7B, MAT1A, ZSCAN18, EIF4E2, DOC2B, SPC24, CISH, TJP1, ACER3, NMT1, PDXP, COXFA4, LOX, BCAP29, FGD2, RBX1, MRPS25, EGFR, FGFR3, MRPS14, DHRS1, LRP4, BMP1, IL3RA, ORMDL2, RGCC, CSTB, PFN1, ERAP2, SDHD, WNT2, NYNRIN, H2BC9, PSMB3, TSPOAP1, COMMD10, PLEKHG5, CARHSP1, SNX6, MYH14, TEX11, RHOBTB2, RSAD2, CKS2, PLXDC1, CDCA7L, HS3ST6, ANXA2, PSMA3, CRELD2, CCSER1, CDC25B, MRPS18C, ZNF185, CLDN7, ALDH3A1, SFT2D1, DYNLL1, CFAP69, MLXIP, ESCO2, PSENEN, VSNL1, FAM174C, PAQR3, PSMD13, DDIT4, RALA, GNAI3, MPG, NCOR2, NUF2, GPC6, TPI1, CCDC3, ACLY, SLC22A15, VAT1, HLA-DMA, NOD2, ABLIM2, PTPN14, LRRN1, LSM7, MT-ND5, TRAF2, LURAP1L, COX5B, GPI, MT-CYB, SSR4, NFIC, ACTR3, CD274, RNF19B, PTAFR, SUB1, TFAP2A, FAM178B, BGN, SLC26A2, MRTFB, TMEM167A, NDUFB4, ATP6V1D, MELK, HSF2, ALDH3A2, SNRPA1, ZNF426, S100A14, EMC3, SERPINB3, PDIA3, DIAPH3, TACC2, CYP2W1, TCAF2, BEST1, MT-ND6, IL20RA, STXBP2, EFHD1, GATB, VIPR1, CCNB2, PELI2, HCAR3, ZNF606, TTK, CRELD1, MEGF6, FGF14, HLA-DOB, MARK4, ZNF699, CPSF3, SLC16A1, UACA, MT-ATP8, MYO3A, PPP1R7, ZDHHC12, ATP5ME, SUGT1, KRTCAP2, PTPRU, ZMAT1, BCL2L15, SYTL2, SERPINB4, PTPRS, CD74, ZNF689, OBSCN, CYBRD1, NAP1L3, TSPAN7, LIF, YWHAB, BRCA1, MFGE8, RAB3IP, GSTO1, HMGN2, SH3PXD2A, SEC11A, COBL, STRIP2, MTA1, ALDH9A1, RGMB, DOCK8, AK1, WBP1L, HAUS1, FN3K, SERPINB7, GRIN2A, MAOB, BSG, LFNG, PCBD2, BRPF3, ACTG1, ADAMTSL3, S100A13, STAP2, TUBA1A, DZIP1L, APLF, RRAGB, JOSD2, CNP, DPP3, PKD1, MRPL19, MT-ND4L, ZXDC, MYL6, SP4, CENPP, GSDMD, EHF, PRKDC, MESD, F12, CHCHD1, ORC6, CASP4, PSKH1, C14orf119, CCDC51, KRT31, PHLDB1, RPL4, LATS2, HSPA2, SNAPIN, LGALS3BP, SLC22A23, SLFN13, RUVBL1, UGT1A7, PAN2, CSDE1, MED8, MRPL20, NRP1, EZH2, MIF, NME1, PDCD5, CCL7, COX5A, TNIP2, UBA6, RAB40B, RNF128, AP2S1, BOLA3, ITPA, SF1, TAP2, PYGB, CIRBP, HAPLN3, DYNLT2B, GTF2H5, TREX2, SP8, COA1, DLX4, CCL5, PSME1, GSDMC, EPAS1, ZDHHC24, PKIB, NDUFS7, LRRC49, ITGA9, CHST7, FHOD3, TRIM69, STARD5, MT-ND2, MT-ND1, TRIM35, MITD1, SLC38A4, SLC25A5, LAMB4, PLEKHF1, HS6ST1, MBTPS1, TSPAN2, USP21, DSEL, FBXO31, TBC1D17, HMOX1, FHDC1, H1-5, IDUA, AMFR, MFSD6, ATG5, APCDD1, LCORL, AHCYL2, ZNF577, DDX60L, RASGRP1, HGSNAT, GMPPB, FLG, MACROD2, MYL12A, CELF4, SGCE, MUC1, TXNRD3, TMED9, IFI27L1, WDR77, CDCA5, KLF4, RABIF, PDCD4, TIMCC, ANKRD36C, KRT6C, ZNF256, CDC42, FARP1, FBXO6, PKM, MTCH2, RNF213, CRY1, LGALS9C, SPATS2L, SPHK1, NARS1, TMC8, SNRK, SLITRK6, CALML3, JHY, PRR13, SH3BGRL3, ALAS1, PYCR2, PNPLA7, TIPE3, COL6A1, FLOT1, LLPH, DENND2D, MVD, RPA3, SSR3, SRP9, PRELID1, AKR1C2, IFI44, ABI3BP, PCED1A, JPT2, CYSLTR1, CYP39A1, LGALSL, BMPR1A, NDUFAB1, ST6GAL2, GART, LSAMP, WDTC1, GTF3C1, PTTG1, SHCBP1, PTGES, VAMP8, CEP95, CYP2E1, EGLN3, PSMG1, RCC1, CDK2, APBB1, ISG15, TIPRL, BLNK, RFC4, MAGED1, SFN, IFI35, SLC5A5, IFIH1, CHRFAM7A, HEPH, CNIH4, CNDP2, DAD1, NDUFA8, CCNE2, ANKH, CDH3, TSNARE1, TNFSF10, PCLO, ID1, ATP5PF, GANC, TTC39A, STK10, SLC28A3, DSTYK, AURKB, UBL3, TMSB10, BLVRB, MGST2, RPS19BP1, TYMS, PYM1, AHNAK2, SAMD5, GADD45GIP1, DLGAP5, S100A4, TMEM263, SLN, TRAPPC1, SFXN5, JAM3, CCND1, MRPS6, DENND2B, SRSF3, DAB1, COX8A, CASTOR2, PHYH, NPY1R, BNIPL, NUDT1, TTC17, NUDT8, PHB1, ADAM9, RNF34, NR4A1, CD248, LAMA4, HMOX2, GNG7, ACKR4, ITGA3, MTFR2, SMCO4, CDC7, MYO1C, SBNO2, RBM11, NTRK1, APOL3, EXOSC4, SHISA5, CD320, CLCF1, RUSC1, OLFML2A, HLA-B, FGGY, SPCS2, SLC50A1, KIF16B, PRKN, EIF3J, IFITM10, TNFRSF11A, SIMC1, CRTC1, PLIN3, PPP1CA, UBTD1, MREG, IQSEC1, KCNK5, CCDC97, RAPGEFL1, IL13RA2, KIT, KIF11, CARD19, MICOS10, TMEM258, EXO1, WNT10B, CDH4, SDCBP2, SLITRK4, SERPINA12, BARX2, APBA1, RBP7, OLFM2, ATF7IP, CHEK1, SERPINB6, NDUFC2, RHOBTB1, TMEM108, FAM228B, KLF13, AXL, FOXM1, MRPL35, RFX2, HMMR, CALML5, NOP10, ZNF568, LAGE3, HERC6, PSMB8, QRICH1, HJURP, CCDC124, ARHGEF40, NEURL3, ME1, NDUFV2, TPM4, NEK11, B2M, GSKIP, APEX2, DUSP2, UCP2, PPM1M, MYH9, MLLT3, TIMP3, CKLF, DUOX1, CIBAR1, PDZD8, RPS6KB1, IFNGR2, MYO3B, FOXN3, IRX1, ATP5F1C, STEAP4, NFIX, INHBA, INTS15, SAMD9, SULT1A1, COX6A1, IMMP2L, RAD51AP1, F8A1, ST6GAL1, NUDT22, RGS20, S100A8, DSC2, ATP6V0B, SH3RF2, UGT2A1, ATL1, BAIAP2L2, CDC45, PCLAF, CPSF2, ZNF614, SOX6, ELP6, MYO10, RIN1, SPARC, SLC16A14, POLR3G, IGFL1, ISOC2, NAGS, PIP, GFUS, CFAP45, DLK2, DOCK1, HACD4, WFDC5, BMAL1, SYN2, TMEM40, CACNB4, CAVIN2, LGR6, ARPC2, CDC42EP1, SLC44A2, KCNK6, NOXA1, RAN, AKAP12, OAZ1, ZNF655, TMC5, PFDN6, REEP5, GPRASP1, LYSET, AK2, PHF1, LAMA5, AIFM1, UBE2F, E2F2, TRAPPC6A, MCM10, KPNA5, GHR, ARPC5, PIP4P2, NIBAN2, KIF13A, BAX, HOMER2, CTSC, NDUFS6, PYCARD, COPE, TMEM165, ASCC3, SKI, HDAC5, RRM2, ARG1, MIPOL1, SRD5A1, DIAPH2, SPTSSB, TPX2, PARPBP, ADAMTS4, MX1, GLRX3, CHST9, KATNAL1, IGFBP6, CAP1, GGA2, VKORC1, BRCA2, C1orf167, CDC6, SCD5, NRG2, MKI67, CFAP300, BMP7, IFI27, MIEF2, TMBIM6, AIM2, SEMA5A, WEE1, TSLP, HLA-DRA, RYR1, MRPS16, IL15, ZNF318, PBK, CENPA, TIMM13, SPTLC2, RHBDL2, CIAO2B, EPHX2, ELN, CD59, ARHGEF26, HSBP1, GYG1, ZNF574, PDE4DIP, HLA-C, NTMT1, UHRF1, EIF4EBP1, MPLKIP, ODAD3, PALM, PLAU, NPIPA1, ATP5PD, CISD1, RHOBTB3, EGR1, C5orf46, ASF1B, SKA1, PNPO, C1QTNF1, TK1, RAB31, TXNDC9, CDKN3, ANLN, POMC, MATN2, SDHAF2, EDA, RAP1B, PGF, ZNF263, NAV1, CCNB1, FAM162A, MRPL27, ACADSB, VPS29, PNMA8A, RBM15B, GPR153, ITGB8, CENPW, FOLH1, COX7A2, SHKBP1, ADAMTSL4, SOSTDC1, IDH2, LATS1, RSPH14, IRAK1, RORC, MCUR1, PNLIPRP3, SDR16C5, TBCB, CDK1, SECISBP2L, HLA-DRB1, ITSN1, ZFP28, TP53INP2, CBX3, MYL12B, ANKRD6, RAI14, ZBTB38, DNAJC4, MRPL39, UBE2A, CCDC85A, TAPBPL, ZNF607, NAA10, SCN3B, IFI16, RERE, IRF9, TAPBP, TMEM98, TRPC6, NIPA1, NCAPH, MRPL32, PLEK2, FBXO22, SCAP, SNRPA, UBA7, OAS3, TMPRSS6, ECT2, RMDN1, LONRF1, PSMB10, GEM, RTN4RL1, RTCA, PDE4B, ATP5F1D, EPN3, CD34, DIXDC1, MYO15B, LYPD1, MRPS7, ZBTB7C, LGALS9B, NABP1, CDK6, HMGCR, TRPC1, MTERF2, TMX4, NUP37, CXCL16, WNT10A, AGBL4, RARG, MAD2L1, NCAPG, ZNF629, KRT6A, CYP4X1, EFEMP1, ACP6, UBE2L3, TRNP1, S100A11, CTTN, DCAF16, YIPF1, DHFR, CNTNAP3B, CACNA2D2, SERPINB13, DYNLT1, THRB, TMPRSS4, ARLN, TRPM2, ARRDC4, OAS2, VMP1, EFNB3, TROAP, CDR2, ZIK1, SNCA, CPT1A, KLF5, COX6C, ZC3H6, GPC3, NUSAP1, CIB1, UBE2L5, ZNHIT1, TRIM2, SNX18, PALMD, HECTD4, ORC1, NAB1, WDR35, FABP7, CX3CL1, MAMDC2, ACOT4, ZDHHC1, ARPC3, ZBTB16, GALNT6, CSPG4, CADPS2, DESI1, TNFAIP3, ACADM, H2AZ1, HMGB3, PPIA, FOSB, GLIS1, TMEM101, H2AC25, VPS51, SDHC, IL15RA, FXYD6, TNS1, USP13, SENP2, ZNF135, ZWINT, DTL, ARHGAP12, RHOG, RGS2, PGM5, KAT2A, CLXN, TTLL12, ECHDC1, SH2B1, P4HTM, ORMDL3, IL2RB, CDCA8, DHRS3, TKT, MYCBP, PARP9, VEZF1, CLIP2, PDZD2, MRPS12, PARL, TBL1X, PARD3, UBE2K, EDN2, CYP4Z1, MTAP, SYNPO, NPL, AZGP1, DDT, LY6G6C, CD44, SOX5, FGF11, RETREG1, RIGI, FXYD3, CFAP251, ARHGAP29, CENPF, LRRN4CL, LMNB1, THEM5, SSBP1, FLNA, MAPKBP1, CAMKK1, PCSK5, TSPAN5, PROCR, CHADL, PRSS36, IGFBP5, ZNF331, PLD3, CORO7, SPRR2A, SLC38A5, SERF2, VCF1, VDAC3, RARS1, STOML1, L3MBTL4, DACT2, C1R, PHF19, SNRPG, SACK1C, MYC, NDUFS2, PTOV1, TSLIG1, SERPINB1, DKK3, XAF1, DVL2, NDRG2, IRF1, H2AZ2, IRAK1BP1, MTSS2, TMEM204, ATP5MF, ARMH4, FLG2, OSMR, KIF2C, TRNAU1AP, CSRNP1, GALNT10, PEX13, AUTS2, PLEKHJ1, ANXA2R, S100A9, ELF3, DNAJC7, DUSP1, CKMT2, ATOX1, TPM3, APOL1, RPP25L, KNL1, BORCS8, NR3C1, CLEC7A, UPP1, ST14, THAP11, DTX3, HAUS7, PBXIP1, MRPL23, AFAP1L2, CDK2AP2, MRPL52, IL32, MRPS5, DYRK3, SLC2A12, SELENOT, TMBIM4, MT4, DLL1, MYBL2, NR2C2AP, SMIM7, TMEM50A, ZMYND11, GSTM2, SLPI, BLOC1S1, CKMT1B, MRPL14, C1QBP, FAM107B, IGSF3, PHF11, BCL2, FRAS1, IAH1, CFL1, KIF23, TGM1, NHERF1, SQLE, EEPD1, TNFAIP8, RFC2, PARP1, POLE4, WFIKKN2, VWA2, POM121, MPDU1, KLK10, SNX27, IRX6, PON2, IRF2, SPCS3, RFX3, SPRYD7, REXO2, RORA, SNRPB, SIK2, CLCA4, CENPU, LCA5, SPRYD4, GOT1, YRDC, CMPK2, MIEN1, FOS, SLC25A22, NR3C2, ATP6V0E1, C2CD2L, CACNA2D1, SORBS3, ZXDA, JPT1, GMFB, PSD3, SPPL2A, NDUFB3, LY6D, ERP44, PRSS8, ACYP1, HLA-F, CA9, FEN1, LRR1, PER2, PNPLA2, MFHAS1, BLM, TPCN1, KANK4, HSD3B1, MEMO1, FARSB, NECAP2, PKMYT1, TAF3, SMIM12, CTSF, CNTNAP3, ZNF14, PIGF, HSBP1L1, DNAH6, ANTKMT, PML, TOP2A, EEF2K, TIMP1, SPC25, LRG1, PPP3CA, TSPYL5, NDUFA3, PLAT, DNM1, CKAP2L, COA4, RNF130, FABP6, IFI6, ARPC4, KLK7, CYBC1, PSMB9, ZNF136, FOXO1, CSAG3, PSMB1, KLK5, CCT5, PDPN, DAPK1, LAMTOR5, HYOU1, RAB11FIP1, ARPC1B, BAD, KRT15, GPR157, COL7A1, PGLS, CNIH1, SLITRK2, RAB27A, MYDGF, PDZK1IP1, ZBTB35, LRIG3, HMGCS2, RC3H1, NEK2, TTC28, EPS8L2, GPNMB, GJB2, DPP6, SYNE1, ZNF704, FEZ2, PLS3, PSMB2, PATZ1, OAZ3, PSMB6, IFI30, DCAF10, ZNF677, ZKSCAN8, ARHGAP24, POMGNT2, GPD1L, MSRB1, RAB40C, CA2, TMEM234, CALR, FAM13C, CEP120, TAP1, L1CAM, CPXM2, CLCA2, OSTC, TRIM22, TGFBR3, RAET1L, EFNA3, PCNA, TACC3, HIGD1A, NET1, EHD1, NPM3, SLC1A6, NDUFA2, ABCA8, TMEM242, BICD2, CHD6, CASP7, ATP5MC3, CANT1, CDHR1, SKA2, ECHS1, HDAC1, ABHD12, CAPN8, RPS6KA5, PCYT1A, UBTF, CREG1, NDUFA7, ITGB6, FLVCR2, DDX59, RAPGEF1, SFR1, COQ8A, FSTL4, SGO2, APOL6, CENPS, PHYHIP, BOC, WDR76, AMY2B, COMMD7, GRHL3, TPMT, TMEM208, TCF12, UBE2L6, GPR68, LEPROTL1, HELLS, DDAH2, SLC43A3, PET117, CYB561D2, NUP210, ELOVL5, NDUFB9, AGTRAP, HIBCH, GSTK1, WASHC3, CYP4B1, IFITM2, PPP1R3C, SPIN1, ANXA8, CDC20, MTLN, TEAD4, COL21A1, GMNN, CIMAP1B, USP31, DLX3, REPS1, SPEF2, AP3B2, TSC22D3, PTRH1, NUDT5, GPR137, GGCT, NICOL1, CNTN4, DNTTIP1, PGK1, ELOVL1, RNF181, CRY2, ARFRP1, PCM1, GNG5, PRRG4, DGKI, IRAK4, TIMM8B, TXNDC17, NDUFS8, SLC25A29, ZNF667, SPMAP2L, HID1, ETV7, SAT1, NOP53, HSD17B10, HSPE1, PTPRZ1, GLIPR1L2, SLC47A1, INKA1, MRPL28, CAVIN3, SLFN5, ZNF418, SGO1, SNX32, SEC22A, EPB41L4B, ANGPTL4, MRPL17, NSMAF, KIAA0232, BMAL2, COX6B1, GIMAP2, POLE2, SYBU, JUNB, TMEM107, IRX4, SCNN1B, GPRIN1, DDX60, MALSU1, CCDC110, NEDD8, RPRM, BMP2, LTB4R, CMC1, SLCO2B1, COX7B, PLAC9, PSMD4, CDH1, SH3RF1, ZNF267, MCUB, MRPL51, FRMD5, GBP1, GAPDH, SRA1, CEP68, MRPL36, MAP3K14, DEPTOR, TFDP2, FAM53A, MRPL15, CMAS, CINP, HNRNPA0, FAM167A, CD8B2, ZNF440, MSANTD3, WNT2B, ST6GALNAC1, EXOSC3, FUT2, IFITM1, NAPRT, H2AC19, HEPHL1, CCNC, SLX9, CIMIP2B, MPP4, SACK1D, PEG3, MRPL13, MAB21L4, PLCH2, STAT1, RTP4, EPHA4, EEF1E1, EFNB2, IGFBP2, CAPN7, MOB1A, ATAD2, DUOXA2, GAS2L1, CHODL, TSPAN15, ZNF71, ADRB2, OBSL1, SMG9, TSFM, CNTN1, ARL6IP5, IFI44L, ADPRS, TACC1, IFNAR2, IL4R, PSMA5, PRLR, NR4A2, TOX3, SYTL1, MVP, TMEM160, TGFBI, IKBKE, SF3A1, XXYLT1, DCTN6, LAMTOR4, ITGB5, COL6A2, TWF2, PKIA, APLP2, SP110, CASP1, CLSPN, YARS2, PLAAT4, TRIP13, CENPM, ETFB, ACTN1, ACTB, EPHB1, PPOX, CAPN1, SFRP1, CYP2U1, ABHD14A, MSN, POLB, ANO1, POU6F1, PER1, JAK1, SLC25A27, FLNB, CXCL14, TAF1B, PLA2G3, SLC4A7, AKR1C1, HPRT1, KCNS1, IL1R2, SLC2A13, PLBD2, TGFB2, UQCR10, TP63, PDHA1, ZNF746, STX4, ENDOU, DPAGT1, RSBN1, HMGB2, COMTD1, KAT8, TMCO1, ANXA4, LRRC8B, GALNT2, GLI3, NELL2, ID4, LARGE2, PHKA2, MND1, ADAM8, ADAM10, ZNF445, PDCD1LG2, CDC73, RAB11A, AUNIP, STEAP2, RNF44, SYT17, PDK2, STING1, TMEM70, MTR, SMO, PLCD1, HBB, PARM1, DTYMK, UCHL3, MCTS1, PARP12, RAB3D, AURKAIP1, CDON, ARHGAP28, MAL2, KIFC1, WDR4, TPPP, GTPBP8, HPSE, ARHGEF35, BAK1, BTBD9, ACTR2, CAPZA1, RBMS2, TBCA, CCNT1, COL4A4, KLK11, C1GALT1C1, DCTPP1, TXN, PSMA4, IFIT3, CERK, NPAS2, ZWILCH, PLK1, LSM4, PNPLA1, DCTN5, PSMA1, TSEN15, PFKFB4, LRATD1, PPIF, EEF1AKMT4, TLCD1, RAB38, GAS7, AR, MVB12B, ARPC5L, CENPN, CD63, GLYCTK, IFITM3, STAMBP, CDKN2B, BIRC5, AP1M2, PODXL2, ACSL4, FNTA, NMNAT3, GON7, ASTN2, TMEM192, ZNF274, ETHE1, UBE2T, ANXA5, TAMALIN, DSC1, PLGRKT, CAPN14, RPL26L1, SLC1A4, DOCK11, KIF20A, EMP2, MAML2, TXNDC5, NPR3, POLR1H, ADGRE2, SMC4, XRCC5, GJB5, LTBR, CLIC1, TIPARP, RTCB, TNS3, FOXP2, TRMT112, HSP90B1, PDIA6, MRPS10, ENTREP1, TYMP, PRDM1, SCAPER, EIF2S2, ZFP36L1, SCN4B, UQCRQ, LRP1, CALCRL, PHPT1, EDIL3, EIF6, RHOC, CFB, GBP4, FAM110B, AKIP1, VPS26B, KTN1, GABRD, UBE2C, ENO1, SCNN1G, SNX10, NDUFA9, TGIF2, ASPM, ZNF362, ZFP82, C1S, SF3B5, RAB8B, MMP19, IER3IP1, CLEC3B, FUOM, PAFAH1B3, BCAS3, CGAS, DNLZ, CKMT1A, NDUFA11, SAMD9L, IGFL3, NCEH1, SEC61B, FREM2, TGFBR2, PRR11, SLC39A1, TNFRSF21, TSPO, GALE, SDF2, EXOC3L1, RASAL2, CIAO2A, AAGAB, DEK, TTC3, MED10, ZBTB2, BID, RPS6KA4, GAS2L3, MANF, CTSD, PDLIM3, LDHA, MCM6, TSPAN17, TBC1D8, SDF2L1, PARP14, CTSS, TEF, PYGL, MITF, KRT16, EPHB6, THRA, SQOR, FRY, ACBD4, HNRNPA2B1, RRBP1, DERL2, CHCHD5, PIEZO1, FAM111B, MAGOHB, NMI, GPSM2, PLD6, CXADR, PGAM1, SNRNP48, ZNF174, HMCN1, LMAN2, SMAD9, ACOT7, PDCD10, PPIC, CAPN2, SEPTIN5, IL2RG, NDC80, KRT85, SGPP2, MMP1, ITM2B, FEM1A, PAIP2, RANBP1, TEDC2, FAM110C, LHFPL6, MRPL12, NDUFB2, RGS9, CENPK, CASP3, CNST, MAT2A, PTGER3, PSMA2, CITED2, MCM5, NDUFA13, HRH2, C1QTNF2, EPSTI1, RBL2, SNRPD3, PSME2, ZNRF3, CCNA2, SP140L, GOT2, OAS1, NFATC2, GNB4, TMTC1, PPP1R3F, MPZL2, S100A2, PAXX, ANKS6, CCN2, PPM1D, CASP8, DNAJC15, BBS2, DGCR2, MRPS15, TEAD2, VMO1, RADX, H1-2, SFXN1, PSMG3, CEP20, CENPX, IL13RA1, ARPC1A, CEP55, PRUNE1, GTSE1, HELZ2, MUC15, ZFP36L2, C14orf132, CD47, VPS25, STX12, TTC38, ATP5MC1, SIRAL1, EXPH5, PPP4C, DUOXA1, NPIPB2, FDPS, INPP1, GBP3, PLSCR1, SERPINF1, CAPG, CSRP2, APOL2, NMU, NBPF11, POC1A, BEX2, CYRIB

Column: 41467_2025_62495_MOESM14_ESM.xls-EC_88BPv88C_June2024_Rounded_Fi-Unnamed_4
Genes (1722): JADE2, ZGRF1, BOP1, CENPM, CDCA2, RUMY2, TPM1, TONSL, ZSWIM8, PHACTR1, PIMREG, DAPK3, ZNF100, CEACAM1, TBC1D10A, GSTM3, SREBF1, ASPM, EME1, USP43, TBX3, PSORS1C1, ID3, ZSWIM6, COL27A1, PDSS1, CMTM8, RUMY1, RASGRP1, P2RY11, TMEM109, SEMA7A, TMEM255B, ISM1, B4GALNT4, GK, MKI67, SLBP, ZNF57, LCE3D, METRNL, RBM27-POU4F3, GJA5, TUBB2A, ADCK1, MCF2, BCL2L11, CNTNAP2, FBXO5, MCM2, SLC9A2, VEPH1, IQGAP3, EGR3, IRF6, SYNGR3, TRIM21, CPEB4, SLC7A2, BIRC5, KLF4, TNFAIP3, PNPT1, TEDC1, BMPER, HMMR, PDLIM5, SLC25A27, PSRC1, TBCE, L1CAM, SRC, SOCS1, FOXM1, TTF2, IFFO1, GPR160, HELZ2, ZBED3, GINS2, NOL4L, SYT11, PRMT3, EPCAM, RSL1D1, UNG, CDC42EP2, CCDC68, ATL1, HELLS, CDC20, MYADM, NREP, MAP2, NEK2, POLE3, CIB2, PTGS2, RAET1L, ZBTB46, KIF3C, MROH6, NUCLEOLIN, ST6GALNAC5, NT5E, IKZF3, ALDH5A1, INHBA, E2F5, SCNN1A, ESCO2, RHOB, POU2F3, LEF1, NPIPB4, RDM1, SOX6, PPARD, INPP5D, KIF18A, TRIM66, MLLT11, MRPS26, BMP6, LRRK2, BRI3BP, GPRC5B, SWT1, TXNRD1, PRR7, HEATR3, C18orf54, WDR76, SERPINB2, INAVA, ODAPH, ZMYND19, IQCC, THAP10, NLE1, SPC25, PRDM1, JADE1, ACTG1, SEPTIN1, TJP2, TIGD1, ERVMER34-1, ANO4, P2RY6, TIPIN, MYPN, MEF2B, SAMD9L, SLC9A3, MELK, FAM86B1, NOP16, TNS1, SYBU, SUSD6, ITGA2, MAL2, LYPD5, COL4A1, MYBL2, SAT1, NAB2, PRICKLE2, ZFP36L1, WNT3, RPP25, BHLHE40, NR4A1, SAMD1, TRIB2, KLB, IL36RN, TMC7, SCN9A, PDGFC, URB2, SGO2, COL4A2, TMEM200A, PTGR1, MNS1, MRPS17, TMEM138, MXD4, FGFBP1, AUNIP, LRRC8E, LRR1, ITGBL1, LIMCH1, IGSF9, MTMR11, LRRC8B, LDAF1, RNASE7, CGREF1, NPIPB2, RPL36A-HNRNPH2, GAL3ST4, HCAR2, TRPV3, ZNF365, KCND1, MYL9, JARID2, CCNA2, UGT8, DNAJB2, GDPD5, CFAP92, DCHS1, NQO1, ARHGAP11B, LRATD1, MTHFD1, SLC25A10, KIF2C, MCM7, PDGFB, CCNF, BACH2, PDLIM4, PNMA1, CCDC80, RINL, GPR63, TRMU, FERMT2, ESM1, WDR1, NUDT6, POU2F2, LGR4, FEN1, CCDC138, PUM3, RGS4, RIMS3, OCEL1, ORMDL2, YDJC, GGT1, CLEC16A, TRIO, GLRB, TYSND1, ARHGAP31, TNIP1, MASTL, RAPH1, FLNC, ADORA2B, CCDC134, DUSP4, PSMB9, DHRS2, LHX5, COL22A1, RFC5, DHODH, FAM110C, TFEB, IRF2BPL, KNL1, SLC22A3, SRGAP3, FAT3, KIF24, CBL, FMNL1, WDHD1, TNF, NCAPH, REPIN1, BTBD9, RTEL1, RAD54L, MEX3B, LRIG1, MND1, CRY1, POLR3H, DUSP1, GPR161, MMS22L, DOCK4, BUB1, WDR3, TRAPPC10, MYH15, CSF2, GEMIN6, COA7, IRAK2, CDCP1, GABRE, CENPU, CMTM3, SYNPO, JAG1, PFN4, CDK1, JAG2, DBF4, NUAK2, VCL, AFF1, SFXN2, KLHL31, IRF7, RFC2, GRWD1, NAGPA, LBHD1, JAZF1, KPNA7, NFE2L3, NRIP3, SULT1A4, SPAG5, MYO1E, PLAUR, ISG20, DBF4B, IL4I1, RAVER2, NARS2, MRAS, EMP3, ARHGEF18, E2F2, COQ8A, PAICS, TLL1, ZNF587B, WNT7A, EXOSC8, CABYR, TMEFF1, MAGED2, FNDC10, MRFAP1L2, STING1, TAGLN3, LCP1, CENPE, CEP152, FANCB, LRRC49, BRCA1, CHST11, DENND2C, SLX9, LIG1, EAF2, CKAP2, ADCY7, ACP7, CACHD1, MANSC1, BRCA2, CCDC92, CDK14, DDX55, ZNF704, POPDC1, IMPG1, CEP170, GAS2L3, WNT5B, FASN, PRMT6, TMC6, POLM, HOXD1, DBP, IL33R, TMPO, CYP26B1, CYTH1, PLD5, TGFA, ZNF273, DNAH17, RFTN1, TMEM231, ARHGAP22, MICAL1, SAP30, CYRIA, POLE, DEPDC1B, SIGLEC15, MTSS1, SARM1, MSANTD3, XYLB, FZD10, NCF2, SAMD4A, PIF1, YPEL2, KIF18B, CDR2L, ZNF43, MTERF2, PTPRH, AP1S3, ASF1B, ARHGEF26, ELOVL3, CLUH, CHST2, NFIX, KLHDC4, TMEM97, SLC46A3, CCNB2, SLAMF9, ARHGEF40, ANTKMT, ACKR3, TPST1, KCNK12, CCDC150, PBK, TPX2, SEMA3C, PUS1, HGH1, IL17D, MIS18A, PEG10, RFLNB, PDF, MINDY4, FGF5, CHRNA5, TWNK, DLC1, ATAD5, CDH15, RELB, HMGB3, SDCBP2, ANKRD37, PM20D2, KIF15, SERPINB1, APH1B, NALCN, POLR1C, KCNJ14, SASS6, ST3GAL1, SACK1A, NUSAP1, SCLY, RAB43, SIRPA, PTCD1, ATOSB, ABTB2, SSC5D, ZC3H8, MSANTD3-TMEFF1, FANCI, NOP56, DSCC1, B4GALT1, TICAM1, RESF1, CENPA, NEURL1B, RCL1, ANPEP, SPTBN2, LRRC8C, POLD1, GNL3L, SQSTM1, HECW2, SACK1G, CSPP1, SLAMF7, FZD1, TMCC3, GLIPR1, BATF2, PICALM, FZR1, CIT, E2F1, RAD54B, EDN1, HOXD9, SFXN4, HRNR, PSMG4, SMAD9, LRRC45, ZNF697, TAGLN, EXO1, ZNF138, MCRIP2, LXN, ZNF684, PRSS3, TIMELESS, PARPBP, CDH2, ERCC6L, ELK3, PXYLP1, LRRC73, SHANK2, LRP8, SPOCD1, LACTB, IGF1R, FBXO2, DEPDC1, PODXL, PCDH1, TP53BP2, ZNF85, HROB, MMP9, ANO6, IFT74, BBS9, NPIPB15, KNSTRN, SH3BP5L, DNAAF2, RECQL4, SPTLC3, SLC29A1, PROSER1, NGFR, JUN, POLA1, KIF14, SLC38A4, SDR16C5, OSR1, METTL1, FAM20C, CREBL2, TXNIP, BRICD5, TROAP, KRT75, ADRA1B, SLITRK5, MT1F, KREMEN2, SPRY2, CDC25C, FBXL15, WDR74, GDNF, SLC25A22, VWA7, MYLK, DNA2, MFSD12, RUSC2, PIK3IP1, FRMD6, RAD51, IL20, ZNF124, ZNF692, ZFP57, RHOF, TRMT61A, UTP15, LRP3, INSIG1, TRIML2, H2BC17, CEP78, DERL3, AKR1C3, EFNA1, ABCA1, SMPD3, MAD2L1, CHAC2, KCTD6, RRM2B, UBE2S, BLOC1S2, NFATC2, PTPRE, HMGB2, ESF1, FOXA2, KLF12, AURKB, CENPN, MAP3K7CL, CDCA8, CMKLR2, NFKBIE, TXLNG, SLC9A5, SYNE3, SMIM11, MARVELD3, RNASEH2B, MTFR2, UBIAD1, ZNF519, CD68, PPP1R3B, BAIAP3, PCYOX1L, COXFA4L3, TMEM125, PRC1, H2AZ1, BAG2, HAUS5, DISP2, RFC4, PHACTR3, RDH16, SHROOM2, SEMA4B, ARID3B, PCDHGB4, FANCM, SLC28A3, NUAK1, AKAP5, ASB13, C9orf40, FAM216A, PDLIM7, CCDC167, WBP1L, SCUBE3, PLEKHF1, NUMBL, IL32, GGCT, C10orf67, AQP3, MYO10, DDX11, ZNF566, STAMBPL1, LTV1, RIT1, ZNF195, XYLT1, GREM1, IMPA2, CFAP298-TCP10L, KRT4, ICAM1, CTDSP2, POLD3, HEXIM2, ZNF839, RASSF8, SCN8A, ANKRD22, TOE1, ZNF154, MRPS25, ELOVL6, LYRM7, CDC6, SYT8, PDXP, GIPR, MRM1, FANCD2, ESPL1, SLC16A7, RCCD1, ANKRD18A, ARHGEF39, PPAT, RRS1, ARHGAP27, MCM10, CEACAM19, DKC1, CLIP2, COMMD3-BMI1, LRGUK, TMEM40, SLC8A1, LAMB2, B4GAT1, TRIB1, LIPE, CTTNBP2NL, RALA, MRPS34, SLC22A31, ULK1, YPEL5, DNAJC18, COL6A3, PRR5-ARHGAP8, RNF166, PRDM8, COL5A3, CDC25B, CDKL5, ARMC7, TM4SF1, CFAP20DC, PRIM1, PRSS22, BCL2, DMTN, PPP2R3B, EXOSC2, ARHGAP24, IFRD2, EHD1, LAMA3, PODXL2, PLEKHM1, CDKN3, SUV39H2, CD274, NCAPD2, HYI, NRG1, RBL1, IL24, ZFP36L2, FOXD1, ZNF485, CDC45, DCTN2, MTBP, MYOM3, NLRP1, PAN2, TIMM8A, AJAP1, AGFG2, ZNF185, FAT2, NAF1, DHX33, ORC6, STXBP1, DOK4, BLACAT1, WEE1, CENPK, CARD11, PDCD2L, OSBPL7, NASP, ZSWIM4, C3orf52, ZNF551, BLTP3B, PPP2R5B, GABARAPL1, AIRIM, CDCA5, KCNQ5, SKA3, NOG, PABPC1L, PTMA, PANX2, PRODH, PLEK2, TUBB3, PYGO1, UBE2T, BUB1B, NDRG1, CSAD, TACC3, ICOSLG, KIF11, BTN2A2, DUSP16, ADAMTS6, MAPK10, RNFT2, MAP10, IL17RD, NMNAT2, CTNNAL1, FGD4, AMPD3, ERN1, CCDC169, ECM2, IL11, LRRIQ1, FNBP1L, RASA3, OCIAD2, ENOSF1, RARA, CKS2, SERTAD4, MTSS2, RFC3, MORC3, IL6R, WFDC3, CADPS2, PTPRK, TMEM201, LIAS, HCFC2, IL1R2, PLCB4, DCLRE1A, MTHFD2L, CCDC74A, PASK, STAT5A, KNTC1, JUND, SCML2, FAM227A, SETMAR, ACSM3, CYFIP2, CDK6, EZH2, VSTM2L, LRP1, PDIA2, DLL4, TTPAL, WDR4, SNX15, LAMA4, ITPRID2, STBD1, TSEN54, ARK2N, MYC, RACGAP1, ANKRD33B, SLC31A2, LYAR, TUBA1A, ABR, MOK, EPHA4, GPR68, C5, HCAR3, STAT4, CD14, AKR1C1, CGN, TMEM132B, MGAT5B, RAC3, CCDC126, NFKBIA, POLR3K, SAMD9, SEMA3D, CYP39A1, CHAF1B, DAPK1, MYO1G, NDUFAF4, CMTM7, ANTXR2, PUS7, NET1, PDE4C, TP53INP2, SULT2B1, SNAI2, RBM14-RBM4, TBC1D4, SLC1A3, KLHDC1, CD200, PSMC3IP, HAS3, CDKN1A, RNF222, PMS1, NECTIN4, RNF19B, KLF6, UNC13A, SRSF2, CABLES1, DDAH2, ADAT2, ZNF730, AKAP12, THAP7, TLN1, IL13RA2, SMAD7, CEP43, H2AC6, NECAP2, P4HA2, RCC1, DRC11, HIC1, FANCA, OSGEPL1, MMRN2, SIPA1L1, GRAP, PCDHGC3, SLC27A6, TOMM40, GPR75, HOXA4, CATSPERH, WDR90, FAM86B2, BMERB1, JUNB, TTK, MCM6, SIRPB1, TMEM130, STK32C, D2HGDH, UCN2, ANKRD16, EVA1B, ZYG11A, DTL, DHRS3, AHNAK2, SPRY1, FERMT1, TESK2, KANK3, FGD6, PIDD1, CSRNP1, APBB2, ZNF710, IL15RA, TRAF1, EXOSC9, WNT5A, PAXBP1, DQX1, LYST, FIGNL1, KATNAL2, CDH11, AKAP1, KDM7A, BEND3, MAMDC4, INCENP, SLC6A14, MCC, SLF1, PRR19, CLCF1, LPAR5, GLRX, RIN1, ZWINT, CLTB, CFAP298, MAST4, KIF23, TCOF1, ISL1, COL5A2, DNAI3, BCL2A1, TLR2, DHFR, MCM5, CPAP, H2AX, RRAGC, WIPF1, DUSP18, LPXN, DNAAF19, DLGAP5, PGM2L1, ATXN1, UBR7, FST, LOC122455342, NOP2, ZCCHC24, NPIPB7, TICRR, DHRS11, TNC, SYNM, TDRD7, SFN, MYBBP1A, LMTK1, FLRT2, CDCA7L, CREB3L4, CHEK1, HS3ST1, CENPO, ADRB1, MAOA, ORC1, IL7R, SLC41A2, CLDN4, HSD11B1, RRM2, AGPAT4, SLC25A19, SKA1, BCAS4, SLC43A1, IFIT2, KRT31, PLCXD1, FYB1, CAP1, EXPH5, ITPKC, TMEM129, CDK5R1, PELP1, SPC24, GRAMD1B, CCNB1, HES7, MSN, BPGM, ZNF836, TLCD4, BARD1, SOX4, MYBL1, RAB19, C5orf34, NUF2, WNT9A, ZNF589, ZNF107, HAUS8, STX1A, PILRB, TCF19, ROBO4, MMACHC, CHTF18, NHLH2, EEF1E1, AURKA, CEMIP2, PTK2B, UTS2R, RAB40A, CYP2D7, HAS2, XRCC2, HMOX1, SPATA13, RCSD1, SH3KBP1, TMEM256, HYAL3, CHST15, IL1RN, PPP1R3C, ZNF311, BZW2, NEIL3, AP3M2, POLR1E, RMI2, PAXIP1, H3C6, TMEM158, MBOAT2, HASPIN, FNDC4, CDC7, NETO2, NOP58, RAB3B, B3GNT2, OSBP2, CCDC86, PDIK1L, FAM111B, TNFSF10, YPEL3, TLR3, SOX12, CXCL1, IFI27, RBMS3, STIL, PPL, TCP11L2, C7orf57, PTGES, TUFT1, PFKFB4, IFNK, PCDHGC5, PPAN, NTHL1, NPIPA9, TNS3, KIF20B, ADISSP, CLDN14, FOXQ1, SMURF2, SFI1, TREX2, KIF12, GPX3, HYLS1, ZNRF3, C1orf35, NCALD, SPSB1, NFIA, HS3ST2, TVP23C-CDRT4, KRT13, FAM168A, ZNG1F, BMP2, PLCD4, WDR27, PGD, TUB, GEN1, MIS18BP1, AHR, BMPR2, MSRB3, RGS19, EEF2KMT, CXCL11, PACRGL, MAML2, LRRCC1, C5orf63, EFNB2, CXCL2, KCNMA1, CCDC69, VRK1, TMEM200B, MMP1, KCTD4, KIAA0513, ATP2A3, TSHZ1, ATAD2, MEIS3, TRAF3IP3, OSMR, TTLL12, MINAR1, SMO, OXLD1, MAFF, EPHB2, MREG, CENPF, CCNG2, CTIF, NDC80, BRIX1, STYK1, WDR12, SIK1, CD83, SLC37A4, ANGPTL4, C1orf216, RMI1, RRP9, MBLAC2, GPR132, LTBP2, RASSF9, IMP4, KIFC1, PDPN, LCE3E, ALPK2, SLC25A15, CCDC77, THBD, RAB24, PLOD2, ZSCAN22, TBC1D8, FUT4, IPO4, MSH2, DAW1, TEDC2, RFESD, MATN3, ARRDC4, MAP3K21, DPY19L2, EXOSC5, PEX5L, CORO2B, TMEM80, PLEKHO2, SLC5A6, GLIPR2, H4C3, CENPH, SLC36A3, CNTNAP1, ADAMTS1, GULP1, LYPD3, DSCAM, DIXDC1, RASA4B, ZC3H12A, WDR43, KIF22, HEPHL1, FZD3, NOL6, GJB4, KPNA2, ENKUR, SAMD10, HCFC1R1, UBL3, UBXN11, MAPK8IP3, CCN2, C4orf46, DNAJB5, AMOTL1, CIITA, RNF24, FAXDC2, NPIPB11, PLCE1, SHCBP1, SCHIP1, LIMS1, LFNG, PLAU, MCM8, GBP4, MMP15, CCN1, DENND3, PRR9, LRRC20, RHEBL1, SLC16A9, TAX1BP3, FAM156A, N4BP3, AKR1C2, GATM, KLHL25, RNF125, KYNU, KIF20A, ARGLU1, NLRP3, CAVIN2, DUS3L, RPL22L1, OSCP1, STON2, DSN1, ESYT3, CAPN5, CA12, LAMC1, BHLHE41, IER3, ITGA5, MRTO4, ITGAV, TIMM21, HBEGF, PIK3C2B, DND1, SMC4, RHOBTB3, CDKN2C, CHAF1A, RAD51AP1, POLA2, ZP4, SH2D2A, CENPL, ST6GALNAC3, ZNF215, MARCHF1, THEMIS2, PMP22, POLR1B, TAP1, CHADL, TMCC1, PMEPA1, CCDC34, E2F8, SLITRK6, SLC24A3, ANK2, ANKLE2, FBXL8, HPDL, NCK2, POLQ, GLIS3, KCNAB2, VCAN, PALLD, FAM156B, DDIAS, ING5, SLC19A1, ZNF367, JMJD7-PLA2G4B, SURF6, PNO1, EFNA5, PTAFR, KDM6B, C11orf52, CKAP2L, RWDD2B, DSC2, FAXC, AMER1, TGFBI, UHRF1, NAV3, TREML2, SULT1E1, TUBE1, LBH, VGLL3, VASN, KNOP1, ZNF850, NKX1-2, CYP4F11, ZNF362, MTARC2, CEP55, CPEB2, CALD1, HRH1, MCM3, GRTP1, WDR17, ABL2, KIAA1958, ZNF724, H4C15, RGMA, SLC7A5, GCSH, MTHFR, TAF5, ZBED2, PLK4, SNX29, MCTP1, RASIP1, H4C14, CDYL2, EPM2A, CXCR1, TEAD4, ATF3, RRP1, KAT2A, HEG1, MEGF9, MAK16, PNPO, DYNLT2, SPOCK1, PATZ1, CNTNAP3B, KCTD11, GINS3, DENND1C, SERPINA1, KHK, ECM1, PIK3CD, DUT, EPB41L4A, TGM2, TNFRSF11A, COL7A1, SMPD1, DDX10, FOXRED2, POLR3G, SPRR1A, SGO1, MTARC1, TOP2A, GTPBP3, POLG2, MACC1, KCNG1, KIF4A, GTSE1, SERPINA10, CRYBG2, RIPK3, GARRE1, MISP, SRM, CDT1, ZFYVE1, TMEM91, SPHK1, PLCD1, CYP2S1, NPIPB3, FIGN, QSOX2, OPTN, RUMY4, SPDYE3, FUT2, PCNA, ARHGAP30, NSUN6, ADAM19, CYGB, INTU, CDC25A, MDN1, FOSB, TRIM61, BMP2K, PIGW, DORIP1, NOLC1, GOLGA8A, NDC1, LRP10, TBC1D2B, HSPA6, TRIP13, CDCA7, NCAPG, CENPP, SSBP4, LZTS3, CCNE2, PAOX, PYCR3, CAB39, ABAT, MMP10, XRCC3, ANLN, NACAD, GFPT2, RGS12, GPR135, ZNF813, DGKD, ID1, FGF14, AGPAT5, GALNT14, SEPTIN5, AHRR, RBM14, TP53INP1, SIGMAR1, RASL11B, GPX2, PCLAF, CXCL8, APLN, FAM111A, MMP19, ARHGEF28, DIS3L, FOXN3, EPOP, GOLGA8N, KCNA7, PFAS, GEMIN5, SUGCT, PAX8, CHKA, MGLL, TMTC4, VIM, PKP1, AGR2, FBXO4, FOLR3, TMC8, SLC25A33, HJURP, NYAP1, PSIP1, PPM1E, SUV39H1, GPR157, NNMT, ATP8A2, HDAC9, RAP1GAP, ENTPD1, UBE2C, H2BC21, EBPL, DHFR2, TSEN2, POPDC3, ITGB6, ATP2B4, SIVA1, GPC4, WDR62, CHRNB1, PPARGC1B, RGS20, RAD9A, KLHL23, ABI1, EMP2, CTU2, MCM4, KRT7, POLE2, CDK4, HKDC1, HHAT, ACOXL, TM4SF19, NCR3LG1, RPS6KC1, UTP4, ZNF883, ZNF214, ENDOG, GPATCH4, DEK, SCARB1, GDPD3, FANCE, NPIPB9, SLC43A3, INA, ITGB3, GSTO1, PTX3, KCNMB4, RAPGEF1, CAVIN4, TWIST2, ADAMTS7, RRAD, TRAIP, PLK1, SERPINE1, BCS1L, SACK1D, SETBP1, RPS27L, TMEM265, CNTNAP3, LMNB1, SMOX, SNX9, GNL3, CTAGE8, FAM228B, NCAPD3, TRIM16, IL6, ADAM12, KCTD21, ITGB3BP, PRR22, C1R, ASPSCR1, POLR1G, SCG5, CEP295, C17orf113, CGAS, MFSD2A, CDCA3, SKIL, STARD3, ANKRD20A1, SMURF1, PKMYT1, TP53I3, PTP4A3, CRCT1, RAP2B, OR5A1, FMNL3, GINS1, NOCT, UBE2L5, RADX, FANCG, USP2, NMNAT3, CCDC40, C21orf58, MSC, IL23A, CLSPN, MAT2A, CFAP69, NR2C2AP, RTTN, SFT2D3, ENKD1, GASK1B, TARBP1, LAMC2, GPNMB, RTN2, SLFN11, BRME1, AHI1, CENPI, NEDD9, TRMT1, TFAP4, STK38L, PSD4, GEMIN4, TGM4, KCNJ15, PHF14, MARS2, RHBDL2, PRMT7, IRF9, TGFB1I1, ARHGAP11A, LIPT1, ABLIM3, GALNT6, INPP4B, ATP6V0A4, APPL2, FN1, SAPCD2, IL31RA, SKP2, HIRIP3, TCTN1, KLHL24, SH3PXD2A, CPAMD8, TTI1, USP1, HID1, CYB5D1, LOC128125822, XK, RUMY3, PEX1, GCLM, GPR143, CISH, PLD6, NUP35, GMNN, ZNF718, ATP8B2, BLM, TMEM116, TNFSF9, JUP, WNT7B, LRRC34

Column: 41467_2025_62495_MOESM16_ESM.xlsx-Fig_3J-Unnamed_0
Genes (50): KRT2, MXD1, H1-3, JDP2, ADM, SPRR1B, TM4SF1, DDIT4, TP63, FGFR3, HK2, CDHR1, LAMA5, H4C12, H3C2, APCDD1, SPRR2A, CXCL14, TGM1, CD24, CRCT1, COL17A1, KLK10, SPRR1A, IVL, COL7A1, CNFN, NDRG1, SPRR2B, H3C10, KLK5, H2AC11, PIM1, H4C15, SLPI, S100A7, LCE3D, POSTN, SPRR2E, DSTN, CTSV, NFIX, H3C3, KRT5, KRT17, THBS2, CCL2, IGFBP3, H1-5, MTX1

Column: 41467_2025_62495_MOESM16_ESM.xlsx-Fig_7F-Unnamed_0
Genes (16): IL3, IL9, CXCL9, IL15, IL13, CCL2, IL10, IL17A, IL5, IL6, CALCA, IL4, CXCL10, VEGFA, IL2, CCL5

Column: 41467_2025_62495_MOESM16_ESM.xlsx-sFig8-Unnamed_0
Genes (7): CCL5, CXCL2, IL6, TGFB1, IL9, IL4, MMP9
